Gene lists read by software from the paper's tables and supplementary files (Rummagene). Names were converted to human gene symbols, whatever the organism studied; row order is not kept.

Genes (12): ADAR BST2 CCL5 IFI6 IFIT3 IFNA1 IFNB1 IRF3 MX1 OAS1 RIGI RSAD2
Column: 42003_2025_9050_MOESM2_ESM.pdf-5-IFIT1_ISG15

Genes (22): BATF2 BST2 GBP2 GBP4 IFI16 IFI27L1 IFI27L2 IFI30 IFITM1 IFITM2 IFITM3 IFNAR2 IFNGR2 IL15 IL4R IRF1 ISG20 MX1 SAMD9L STING1 TRIM14 USP18
Column: 42003_2025_9050_MOESM5_ESM.xlsx-Fig_9H-RNA-seq_data_was_deposited_to_GEO_as_GSE227406

Genes (23): BST2 CCL3 CCL4 CCL5 CXCL10 CXCL13 CXCL9 IFI16 IFI27 IFI6 IFIT1 IFIT3 IFITM1 IL6 IRF7 ISG15 ISG20 MX1 OAS1 OAS2 OAS3 RIGI TNF
Column: 42003_2025_9050_MOESM5_ESM.xlsx-Fig_10A_heatmap-PanCan_combined_study_10967_samples_average_of_mRNA_expression_z-scores_relative_to_diploid_samples_RNA_Seq_V2_RSEM

Genes (36): BST2 CCRL2 CMPK2 CXCL10 IFI27 IFI35 IFI6 IFIT1 IFITM1 IFITM2 IFITM3 IKBKE IKBKG IL1B IL4R IL7 IRF9 ISG15 LY6E OAS1 OAS2 OAS3 PARP9 PSMB8 PSMB9 PSME1 PSME2 RIGI SAMD9 SAMD9L STING1 TNF TP53 TRIM14 TRIM5 UBA7
Column: 42003_2025_9050_MOESM5_ESM.xlsx-Fig_10C-Data_extracted_from_GSE31812

Genes (30): CCL3 CXCL11 CXCL13 DHX58 HERC6 IFI44 IFIH1 IFIT1 IFIT3 IFITM1 IFITM2 IFITM3 IFNA10 IL33 IL4R IL7 IRF9 ISG15 ISG20 MX1 OAS3 OASL PSMB8 RSAD2 RTP4 SAMD9 TAP1 TP53 TRIM14 USP18
Column: 42003_2025_9050_MOESM5_ESM.xlsx-Fig_10D-Data_extracted_from_GSE26262

Genes (29): BST2 CCL2 CCL3 CCL3L3 CCL4 CXCL10 CXCL11 CXCL9 IFI27 IFI44 IFI44L IFI6 IFIT1 IFIT2 IFIT3 IFITM1 IL15 IL1B IL6 IRF1 ISG15 ISG20 OAS1 OAS2 OAS3 OASL RIGI RSAD2 TNF
Column: 42003_2025_9050_MOESM5_ESM.xlsx-Fig_S8_heatmap-METABRIC_breast_mRNA_expression

Genes (15): ADAR BST2 CXCL10 CXCL11 IFI16 IFI6 IFIT1 IFIT3 IFITM1 IL1B ISG20 MX1 OAS2 OAS3 RSAD2
Column: 42003_2025_9050_MOESM5_ESM.xlsx-Fig_S9A_heatmap-AML_mRNA_expression

Genes (12): ADAR BST2 IFI16 IFI6 IFITM1 IL1B ISG20 MX1 OAS1 OAS2 OAS3 RIGI
Column: 42003_2025_9050_MOESM5_ESM.xlsx-Fig_S9B_heatmap-AML_mRNA_expression

Genes (24): ADAR BST2 CCL5 CXCL11 IFI27 IFI6 IFIT1 IFIT3 IFITM1 IFNA1 IFNB1 IL1B IRF1 IRF3 IRF7 ISG15 MX1 OAS1 OAS2 OAS3 OASL RIGI RSAD2 TNF
Column: 42003_2025_9050_MOESM5_ESM.xlsx-Fig_S10_heatmap-Metastatic_Prostate_Adenocarcinoma_mRNA

Paper: PMC12589595
